Paper: PMC11510700
Source: Rummagene, which extracts columns of genes from supplementary tables. Genes are given as human symbols even where the study used another organism, and not in the table's order.

Column: ncrna-10-00049.nxml-Table_1-Exp_circR_2
Genes (19): AMOTL1 APP ASS1 CCND1 CRIM1 DKK1 ETV1 FBLIM1 FBXW7 FNTA FOXO3 GFRA1 KEAP1 KIT MMP2 PLAT PTEN SHPRH UBAP2

Column: ncrna-10-00049.nxml-Table_1-Host_Gene
Genes (12): AKT1 COL6A3 ENO1 EPB41L5 LARP4 MMP9 NFATC3 RHCG STIL VANGL1 XPO1 YY1
